Gene lists read by software from the paper's tables and supplementary files (Rummagene). Names were converted to human gene symbols, whatever the organism studied; row order is not kept.

Genes (41): KMT2A, BMAL1, POLR3D, RELA, IRF9, RAD21, MAF1, POLR2A, SLURP1, JMJD1C, CTR9, CEBPB, RCOR1, CTCF, LYL1, CEBPA, MLLT3, FOS, VDR, MYB, IRF8, STAT1, LEO1, AR, RUNX1, KMT2B, NR3C1, GRIP1, PAF1, GABPA, WDR5, PPARG, KDM1A, CLOCK, IFNB1, GFI1, CDK12, SPI1, CDC73, STAT2, CDK9
Column: mmc4.xlsx-Sheet1-MOLECULE
Caption: allelic imbalance analysis on 436 publicly available ChIP-seq experiments for the THP-1 cell line (**Tables S3**)  Table S3. GEO annotation for THP-1 ChIP-seq datasets included in allelic imbalance analysis, related to STAR Methods sections “Identification and processing of THP-1 ChIP-seq data” and “Allele-dependent ChIP-seq data analysis”GEO accession numbers, molecule names, and associated annotation for the publicly available ChIP-seq datasets used in the MARIO allelic imbalance analysis

Genes (155): NPL, DAP, PDE4C, CHML, CCDC15, PMM2, TEC, POC1B, EML4, TMEM218, PPP2R5D, SRRM3, ERV3-1, PPP1R16B, LYNX1, ADPGK, SLC25A17, SPC24, CARD14, MGST2, MYL12A, SH3BP2, SETD9, NAT1, ERAP1, GTF2H5, CNTNAP2, MARK3, FKBP9, PPIE, CLEC4F, RBIS, TRIP11, UPP2, TELO2, NEU4, NCF2, TRIM58, IFNGR2, CTPS1, ITPKB, MAN2A1, SLC9A9, HSPB9, TMEM86A, HEBP2, KIF24, TGM2, NMB, ENOSF1, PAGR1, DOK2, HLA-DOA, LCLAT1, ZBED11, ZNF589, AFF4, ITSN1, ADHFE1, CEP68, SKIC2, SRSF9, FABP2, ZNF429, TMEM156, STXBP4, SPTSSA, CFAP91, AKR1A1, BIN2, GSTM4, SLC38A7, FIG4, HORMAD1, TMX1, NDRG1, TSGA13, FLVCR2, SPIDR, GP6, PPDPF, MAP2K5, BLTP3A, TLR1, CPT2, STX4, MEIOSIN, SERPINB2, GDPD5, PSG9, LGALS2, ELP2, TTLL3, DCAF4, GIGYF2, HLA-DQA1, CD109, GALNT9, ST14, CCDC80, FBXL5, RIF1, PIGM, MAFB, BET1L, GPX7, TRIT1, FCN1, BDH2, GATB, PPM1B, CSNK2B, F2RL1, ABHD10, DYNC2I1, MYO1G, SLC12A1, PWWP2A, PPHLN1, PAX8, RPS9, RASSF5, SLC1A3, CD101, GATD1, OR2B11, CCSAP, HLA-DPB1, FAM89A, CPPED1, HPSE, CMTM2, ZYG11B, TFCP2L1, IQCH, B4GALT3, SYCE1L, FBXL6, SPTBN1, ARRDC4, L3MBTL4, NTSR1, ZNF586, RGS14, MAPK6, S100P, UCP2, UTP25, MIMS2, ZNF736, INPP1, POMT2, PAM, NTPCR, FLNB
Column: mmc5.xlsx-suppl_data_4_MARIO_results-GENE_SYMBOL
Caption: on 436 publicly available ChIP-seq experiments for the THP-1 cell line (Tables S3 and **S4**)  Table S4. MARIO allelic imbalance analysis results, related to STAR Methods sections “Identification and processing of THP-1 ChIP-seq data” and “Allele-dependent ChIP-seq data analysis”MARIO results for each of the SNPs included in the differential COF recruitment screen

Genes (25): LEO1, CEBPA, MYB, KMT2B, IRF8, KMT2A, POLR3D, VDR, RUNX1, RAD21, CDC73, JMJD1C, RELA, POLR2A, CEBPB, GFI1, FOS, MLLT3, NR3C1, SPI1, RCOR1, CTCF, CDK9, PAF1, GRIP1
Column: mmc5.xlsx-suppl_data_4_MARIO_results-MOLECULE

Paper: PMC8896503
